Paper: PMC13602660
Source: Rummagene, which extracts columns of genes from supplementary tables. Genes are given as human symbols even where the study used another organism, and not in the table's order.

Column: 12933_2026_3291_MOESM10_ESM.docx-0-Gene
Genes (22): TFAM, MMP9, ATP5F1A, FIS1, COL1A1, NDUFB8, UQCRFS1, TIMP2, AGTR1, UQCRC2, SDHB, NDUFS1, NDUFA9, SDHC, SDHA, OPA1, NRF1, MMP2, NDUFV1, MFN1, UQCRC1, SDHD
